Paper: PMC12125321
Source: Rummagene, which extracts columns of genes from supplementary tables. Genes are given as human symbols even where the study used another organism, and not in the table's order.

Column: 41467_2025_Article_60275.nxml-Table_1-Gene; 41467_2025_Article_60275.nxml-Table_1-Ensembl_ID
Genes (32): TCF19, COX14, CCM2, METRNL, POU5F1B, COX15, LRRFIP2, EPM2AIP1, ABCC2, MZF1, TMBIM1, LTBR, LAMC1, DACT1, AAMP, RBBP8NL, PNKD, FEN1, PDCD1, SEMA4D, PTGER3, FADS1, LIMA1, GPBAR1, POU2AF3, PLEKHG6, ATF1, MLH1, POU2AF2, GPATCH1, ARPC2, KLF5

Column: 41467_2025_60275_MOESM3_ESM.xlsx-Supplementary_Data_4-Ensembl_gene_ID; 41467_2025_60275_MOESM3_ESM.xlsx-Supplementary_Data_4-Gene
Genes (36): MICA, FADS1, CCM2, LIMA1, HLA-DRB5, METRNL, HLA-C, FASTKD4, ATP6V1G2, TCF19, ATF1, CABLES2, TMEM258, LAMC1, HLA-DRB1, DACT1, TTC22, MLH1, HLA-DQA2, CCND2, SUCLG2, PNKD, COX14, LARP4, CERS4, TMBIM1, FADS2, GPATCH1, ARPC2, MICB, CCHCR1, POU2AF2, LAMA5, PLEKHG6, DIP2B, CERS5

Column: 41467_2025_60275_MOESM3_ESM.xlsx-Supplementary_Data_5-Ensembl_gene_ID; 41467_2025_60275_MOESM3_ESM.xlsx-Supplementary_Data_5-Gene
Genes (21): DDX39B, POU2AF1, MYRF, ARPC2, ATF1, LAMC1, MICB, RAMP3, COX14, CERS5, KLF5, GPATCH1, POU2AF3, LRRFIP2, METRNL, MZF1, PLEKHG6, HLA-DRB1, FADS2, COX15, LAMA5

Column: 41467_2025_60275_MOESM3_ESM.xlsx-Supplementary_Data_6-Ensembl_gene_ID; 41467_2025_60275_MOESM3_ESM.xlsx-Supplementary_Data_6-Gene
Genes (554): CBR1, ALOX5AP, NCSTN, PPAT, SULT1A1, ADORA2B, PRKCB, FAP, FSHR, SLC29A1, VEGFB, PDK4, GSK3B, DAPK1, RYR3, IL11RA, CD5, CASP9, EIF2AK4, CYP2D6, MAPK11, IL10RB, PDE11A, KLKB1, ATR, P2RX7, EPHA1, SF3B3, PSMA2, DHFR, FRK, FKBP1B, MCAM, RXFP2, VIM, TOP2B, IMPA1, EEF2, FCER2, CCND2, CYP1A1, FGFR2, PDE4C, GBA1, PTGER3, PLAT, ESRRB, SIGMAR1, TPH1, TPBG, CCR1, RRM2, AGTR1, ULK3, MAP3K11, GPR39, CAMK2A, PSMC3, CDC7, CD37, PIM3, TIE1, CXCR4, PSMC5, PDE5A, EPOR, BSG, RAMP1, CSF1, CA13, LOXL3, APOB, TACSTD2, FFAR1, PTGDR, PDK1, SLC6A3, CCND1, ACE, CPT1B, FNTA, HTR7, TNK2, TNFSF13B, CA6, NOD2, ATP1B3, HTR6, MYH7B, SQLE, HDAC10, PPIA, RXRG, GRIK2, TYMP, TDP1, LRRK2, TEC, PKN1, ALDH1A1, SLC5A2, AXL, MAP3K7, MMP1, PSMD2, PRKD3, IL6ST, MAPK10, KCNMA1, HTR2B, ITGA4, TNFRSF10A, RPS6KA2, RET, FER, IL15, SPP1, CCR2, ATP1A2, SCN2A, HSD17B1, RARA, MYLK2, EGFR, FDFT1, MALT1, CHRNA5, TK1, CYP3A7, EML4, PRKCA, IMPDH1, EPHB4, TSHR, MTOR, MAPK12, CRHR1, ULK2, DGAT1, NRP1, PRPF4, GABRP, TMEM97, ADH4, HPD, PTK6, GUCY1A1, NCOR1, MAPK9, MET, MAP3K3, ATIC, INSR, NUAK2, HDAC1, ADRB1, TP53, TOP1MT, PPID, CD14, PSMB5, LY96, TNFRSF10B, PMEL, ACVR2B, H1-0, CCDC6, FNTB, KCNQ4, BHMT2, SCN5A, TPO, FGF2, NR1H3, LYN, RCOR3, COMT, PTK2B, KIF5B, RPS6KB2, PSMB4, GRIN3B, PTGFR, CHRNE, PRKCE, CSK, DAPK2, PTGDS, CD38, ALOX15, ACHE, PCSK9, DPYD, TUBB8, CD3E, ABCC1, PDGFRB, RIOK1, RAF1, GRIN2D, PSMB1, PDCD1, TEK, CD22, CACNA1H, AKR1C3, CCR5, PTAFR, DRD4, DDC, DDR1, ITGB6, MYL4, LTA4H, ITGA2, GABRA5, MAP3K13, SLC9A3, BLK, MAP2K5, LHCGR, AKR1B1, PNP, HIPK4, NCAM1, TXK, RIOK2, ATP1A4, CD52, TSLP, STK17A, TNFSF12, CD274, PTGER4, CACNA2D1, RHD, TGFB1, COL4A4, WEE2, EPHB6, IL17RA, IFNGR2, SV2A, PDK2, LIMK2, GPR17, BIRC3, SIK2, STK24, FOLH1, LOXL4, HDAC4, VKORC1, ADH1B, ADORA2A, LTB4R, PRKG2, TBXAS1, JAK3, MAPK3, PDE8B, HRH4, CPS1, ADH1C, BCHE, CELA1, PDE3A, ACVRL1, CDK8, TNFRSF4, TSPO, PRKCZ, SCN8A, HLA-DRB1, CYP11A1, DAPK3, NTSR1, GCGR, CASP8, GRIN2A, MAPK8, GGCX, CISD1, GABBR1, FGFR1, NPR1, FES, GNRHR, AKT1, DCLK3, CD79B, SIK1, MARK3, C5, KIR2DL1, PRKCI, ABHD16A, RPS6KA5, MSLN, P2RX3, DPP9, IL6R, SMO, SRPK2, CPT2, ADH1A, PAK4, MAPKAPK5, TSG101, ALDH2, CRIPTO, TNNT3, FLT3, P2RY12, PRCP, MGAM2, BCR, CHRNA3, CD80, ITGAV, CRBN, SERPINC1, CXCL10, GABRB3, ICAM3, LTBR, DRD1, TRPV1, FGFR4, UMPS, TBXA2R, TNFSF13, STK33, IDO1, EPHA4, KCNN4, GPR35, VDR, FXYD2, BMPR2, PSMA4, P4HTM, MAP3K5, PTGDR2, PLK1, VWF, PDE8A, SLC12A1, PDCD1LG2, TLR3, FZD7, C5AR1, IFNAR2, MUC1, GAA, PAK2, OPRL1, PSCA, STK25, GAK, GRIK3, UGCG, MAP2K2, BMPR1B, CHRNA7, ADH5, CDK7, MCL1, IL4R, MAP3K10, PGR, GPNMB, CD276, CACNA1A, SLC19A1, CD44, SCTR, CHEK2, RRM1, GRK4, LOXL2, SOAT1, SLC22A12, ITGB2, PSMC6, TNNI3K, P2RY2, S1PR1, LEPR, IKBKE, ATP1B2, SLC5A4, FAAH, MDM2, MAP3K2, CD33, NQO1, ROCK2, TNKS2, NCOA4, FGFR3, SIRT5, ABCC8, MAG, CHRNB2, TYK2, NPC1L1, CHRNA1, APH1B, CAMK1D, PSMB9, RECQL, MAPT, CYP3A5, ATP1B1, MERTK, ALDH5A1, PSMD4, MFGE8, TRPV4, TNFRSF18, GPER1, ITGB3, PSEN1, RTN4, ADAM17, IKZF1, CMA1, AMY2A, BHMT, SLK, GRK7, GABRB2, EPHB2, MC1R, RPS6KA4, CALM1, AOC1, CA12, TGFB3, PDGFB, GRM2, IKZF3, IL2RA, MYLK4, ADORA1, SMN2, SCNN1B, ANO1, PIK3CB, PLA2G5, EPAS1, NQO2, PIK3R5, ALOX12, SRD5A3, ITGB1, PSMD13, LMNA, F2R, APP, SCN11A, PSMB7, TUBA1C, CYP19A1, FZD1, GRIK4, MAP3K12, MST1R, GABRA2, PARP2, ADA, EPHX2, MADCAM1, AURKC, SSTR2, TUBB2A, ADRA1D, CXCR2, CHEK1, MAP4K5, ABL2, PHKG1, BLM, NOTCH2, DHODH, DRD2, GPA33, SLC6A1, TUBB2B, CD4, JAK1, TGFBR1, EPCAM, EPHB1, HPSE, FKBP1A, PSMD8, PDE6G, CD40, EBPL, ITGB5, IFNAR1, S1PR4, SRMS, MAPK13, ABAT, CFD, ALOX5, SLC47A1, CCNE1, TLR4, HTR2A, CSNK1D, OPRD1, PRKD1, CYP2C9, RRM2B, DMPK, CDK2, ESR2, KCNK10, SRD5A1, IDH2, CLK4, AKR1C1, DAGLB, ABHD12, GPD2, CNR1, TRPV3, GRIN2C, TUBB6, FLT4, GSTP1, PSMB8, CHRNB1, SELL, TACR1, IL10, NPC1, TYMS, ADH6, BACE1, MAP3K9, HTR1F, CCNT1, PTH1R, PTHLH, BRD3, ANGPT1, ICOSLG, TUBB4A, CETP

Column: 41467_2025_60275_MOESM3_ESM.xlsx-Supplementary_Data_7-Ensembl_gene_ID; 41467_2025_60275_MOESM3_ESM.xlsx-Supplementary_Data_7-Gene
Genes (93): FASTKD4, GPATCH1, TTC22, ADRM1, RPS21, CEP89, FADS1, HLA-DRA, TERT, POU2AF3, OSBPL2, HLA-B, ARPC2, ENTPD7, TANC1, TET2, LRP1, HLA-DQA1, SEMA4D, SMAD7, TMBIM1, MICA, HLA-DQA2, KLF5, LARP4, UTP23, CUTC, LAMA5, GREM1, HLA-DRB1, GJC3, FEN1, C5orf24, UBE2M, ATF1, LTB, SLC25A28, SPATS2L, CHRDL2, AZGP1, PLEKHG6, ZNF331, LRRFIP2, HLA-DRB5, LTA, COX15, CERS4, SMAD9, POLD3, PNKD, CCHCR1, ATXN2, AAMP, CLPTM1L, MZF1, CERS5, HLA-C, METRNL, ATP6V1G2, TMEM258, TMEM238L, TCF19, SUCLG2, LIMA1, MYRF, BMP4, LAMC1, POU5F1B, RAMP3, DIP2B, PTPRH, POU2AF1, CCND2, MICB, CABLES2, MLH1, GLYCTK, FADS2, EPM2AIP1, ZBTB45, DNMBP, COX14, LST1, DDX39B, DACT1, GPBAR1, BMP7, RBBP8NL, ABCC2, TRPC6, POU2AF2, CCM2, STAT6

Column: 41467_2025_60275_MOESM3_ESM.xlsx-Supplementary_Data_8-Ensembl_gene_ID
Genes (55): CUTC, ATF1, LAMA5, FEN1, GJC3, CERS4, POU2AF1, RAMP3, LRRFIP2, GREM1, HLA-DRB5, SEMA4D, MZF1, UBE2M, METRNL, FADS1, PLEKHG6, GLYCTK, LIMA1, BMP4, TANC1, OSBPL2, LAMC1, MICB, COX14, ZNF331, GPATCH1, CEP89, MLH1, FADS2, HLA-DRB1, SUCLG2, UTP23, CCM2, TTC22, ENTPD7, KLF5, POLD3, CCND2, CERS5, CCHCR1, FASTKD4, CHRDL2, COX15, LST1, POU2AF3, AZGP1, ADRM1, SMAD7, MYRF, MICA, STAT6, DNMBP, ARPC2, DDX39B

Column: 41467_2025_60275_MOESM3_ESM.xlsx-Supplementary_Data_8-Gene
Genes (53): HLA-DRB5, CHRDL2, FADS2, ENTPD7, POU2AF3, MICB, STAT6, MYRF, GJC3, COX15, CEP89, POLD3, CERS4, UTP23, DNMBP, SMAD7, ADRM1, CCND2, SUCLG2, UBE2M, OSBPL2, PLEKHG6, BMP4, CCHCR1, FASTKD4, HLA-DRB1, DDX39B, LAMC1, ATF1, TTC22, LIMA1, LAMA5, METRNL, CUTC, LST1, GPATCH1, AZGP1, FEN1, ARPC2, ZNF331, MICA, KLF5, CERS5, MLH1, FADS1, CCM2, TANC1, GLYCTK, MZF1, COX14, RAMP3, LRRFIP2, GREM1

Column: 41467_2025_60275_MOESM3_ESM.xlsx-Supplementary_Data_9-Ensembl_gene_ID; 41467_2025_60275_MOESM3_ESM.xlsx-Supplementary_Data_9-Gene
Genes (1157): GMNN, TNFSF14, CA11, HIPK1, H1-0, KCNJ2, AKR1B10, DKK1, PSMD12, SNCA, KEAP1, ANGPT2, HTR1F, TUBB1, ESR2, PDCD1LG2, PDE8A, RELA, PSMD2, NTRK1, IRAK3, KIF5B, GRIN2D, ESRRB, LOXL4, HCAR2, PPP3CA, PGF, GUCY1B1, MC1R, YES1, IDH2, PDE4A, SYK, ITGAL, TNNI3K, TSLP, CACNA2D1, RYR1, CHRNA9, KDR, LTB, HTR1B, EGLN3, CAMK2D, SRD5A1, SOD1, IL6ST, PDE7A, IGF2, TK1, PSMB10, SLK, CSNK2A1, FER, RAF1, SRPK2, CCKBR, AKR1C1, PSMA4, SLC29A1, IGF1R, ABCC8, PARP1, PARP12, TOP2A, CHEK1, TUBB2B, C5AR1, RHD, CD27, CFTR, CD70, HDAC5, EPHB3, KCNJ8, GPER1, TNFSF11, VKORC1, IL1A, PMEL, PSMB7, BDKRB2, BRAF, PSMD6, TUBB2A, SIK3, TUBA1C, PSMD13, EEF2, ATR, XDH, EPHA4, PRKCG, RPS6KA5, LRRK2, TUBB, DGAT1, CA3, PKN1, PLA2G10, HLA-DRB1, FLT1, GABRB1, JAK3, PRKACB, EPOR, LTBR, MAP3K13, MAP4K1, RARB, PDK4, TESK1, CHRM1, CTSV, PTK2B, CA1, PIK3R1, TNK2, MYL4, ERBB2, MAP3K3, PDE3A, DCLK3, ACVR1, ULK2, CLK4, TNFRSF10B, RXFP2, CHRM4, MAP3K5, GLP1R, DPYD, SCN8A, HRH4, FZD7, IFNG, APH1A, PIP5K1A, TH, CA13, PSMA2, IDH1, CA14, HDAC7, GABBR1, CLEC4C, FZD5, S1PR5, HAMP, CA7, STEAP1, KCNQ4, GRIA1, S1PR4, EPHA1, INHBA, ESRRA, GRM2, PDCD4, MAPK1, GPNMB, GC, F10, FRK, MGAM2, PLA2G7, HBA2, TGFB1, FGB, RRM2, CYP3A5, PSEN1, SLC44A4, PDE4B, MLNR, AURKA, MYL2, PTGDS, MET, CDK17, FES, ATP4A, HTR3B, XPO1, BSG, PTGER4, ADH4, PSMD4, NTRK2, MAPK14, L3MBTL1, DYRK1B, MAP2K2, NCAM1, NGF, SLC10A2, GUCY2C, NPY4R, ALOX15, CYP11A1, PRKCE, PIK3CD, SLC5A2, FGFR1, KIR2DL1, NQO2, CD28, GGCX, TYMS, PRCP, SIGMAR1, SRD5A3, AOC1, TP53, SELP, SLC47A1, SELL, GFER, TNNI2, BRD4, SHBG, KCNK10, CHRM5, LTB4R, TNKS, ITGA4, PIM3, CD44, DAPK3, RXFP1, HSPA8, ERBB3, SPP1, LOXL2, TAAR1, PKMYT1, TBXA2R, OPRL1, ITGA2, OPRD1, PPARA, CAMKK2, CETP, ITK, CLK2, IARS1, MYH7, ROS1, CCL2, ADH1C, CD6, AXL, CHRNB1, PTGDR, TNFSF4, ADH1B, TLR9, AKR1B1, HDAC2, SCN7A, MDM2, NISCH, RIPK2, PTGER3, PSMC2, CACNA1A, GFRA1, TGFBR1, S1PR1, FYN, ATP1B2, CHRNB4, SLC6A3, AURKC, HIPK3, TFR2, LOXL3, IMPDH1, CEACAM5, CAMK2G, EML4, CCDC6, EDNRA, BCL2, PRKCD, TACR2, HBB, EGLN1, ACE, HTT, HTR2A, RXRB, HTR7, ADRA1B, SLC46A1, NAE1, ATP1A2, GRK7, SCNN1A, CYP19A1, DDR2, HNF4A, SERPINE1, PSMB1, FKBP1A, HCRTR1, SIK2, ANO1, PDPK1, FNTB, TIE1, AVPR1A, CD4, STK25, SERPINC1, PSMD8, SHH, IL2RA, TNC, RXRG, PRKAA1, PSMA5, BRD2, SOAT1, ENG, ACHE, CALM1, PDE7B, EPHB6, HTR3E, SULT1A1, ATP1A4, MYH6, TPH1, NOTCH3, LHCGR, SCN3A, PSMC6, CALCRL, DMPK, KMT2A, SCNN1B, PSMD11, PTH1R, RPS6KB2, TNNT3, MAP4K4, CD52, EPHX2, CALCR, IDO1, BCL2L2-PABPN1, GUCY1A1, BDKRB1, IFNAR1, REN, CPT1B, ALK, CELA1, AKR1C3, SLCO2A1, ODC1, CHRNA6, PSMA6, IL11RA, CACNA2D2, SLC6A4, CYP1A1, LINGO1, SLC5A4, JAK1, IKZF3, GABRA2, DCLK1, SEM1, PAH, IFNGR1, CD248, INSRR, HDAC3, TERT, KCNN4, PTK2, MALT1, MTNR1A, RIOK3, RPS6KA4, FGFR3, CHRNA4, NOTCH1, TUBA1B, HDAC1, PPARG, CHEK2, PDE8B, FGR, ADH6, TUBA3E, CSF2RB, KCNK2, TNFRSF8, TYRO3, CASP1, PDE4D, MARK3, CHRNA1, FCER2, NCSTN, TXNRD1, PTPRC, IRAK4, CD3E, EPHB1, EPHB4, AGTR1, FXYD2, MAPK12, BCR, ADORA2A, CMA1, STK35, AURKB, GRIK2, NCOA4, ABCC9, PDGFB, PDGFRB, CD86, SF3B3, TACSTD2, TYK2, MYLK, CALCB, APH1B, FCGR1A, PSMD3, GUCY1A2, PRPF4, DDR1, INSR, CSF1, NR3C2, LYN, PPIA, PRKD1, CA6, ICAM3, CXCR2, GPR17, MAS1, TNNC1, TNNI3, MME, FGF2, UTS2R, HCN4, CSF2, GSK3A, DHCR24, CDH3, BHMT, GPA33, SLC12A3, HIF1A, CLDN18, TEK, BLM, PDGFRA, RORC, HTR2B, CA2, PSMA8, IGF1, UGCG, EIF2AK4, C5, IL17RA, GHRHR, SCN9A, ABCB1, ABHD6, MST1R, NTRK3, CDC7, MAP3K1, ERBB4, CCND3, CTLA4, CD33, MAP3K4, DAPK1, ALOX5AP, SCNN1G, KLKB1, NCOR2, LEPR, IL20, PSENEN, PRKDC, TYRP1, MC5R, GSR, KCNMA1, PSMB8, ABL2, PSMC1, MAP3K20, DHFR, ROCK1, EPHA5, PKN2, PIK3CG, PHKG2, GRIK3, PKM, APOB, RPS6KB1, NR1I2, CD40, MYL3, CLCN2, KCNQ3, PLA2G2A, TFRC, IL12B, IFNAR2, IL15, CYP51A1, PCSK9, KCNQ5, IKZF1, AOC3, IL10, FN1, MAG, HDAC9, PSMB6, STK24, MADCAM1, HDAC10, CASP8, NR1H3, TNFRSF4, CACNA1I, FAAH, PSMC4, FLT4, CDK9, PDE4C, EGFR, AKT2, GRK4, FLT3, VWF, MAP4K2, MAPK11, PARP2, DRD4, GPD2, SLC18A2, MYT1, PDCD1, FCGR3A, ADAM17, TRPV1, MERTK, GLP2R, TLR4, PSMA3, IL6R, OXTR, IMPA1, HIPK2, BIRC3, SSTR5, ATP1B1, LCK, CCR1, BCL2A1, MAPK9, VEGFA, CNR2, GCGR, TNFSF13B, CRIPTO, GRIN3A, SLC5A1, TUBB8, GABRB3, PDE3B, MYLK4, ATP1A3, PDE6D, PAK4, PPID, CTSK, CDK2, CPS1, PSMB4, DRD5, CYSLTR2, HMGB1, CYP2C19, PMP22, SMO, ICAM1, HGF, ROCK2, PIK3R3, TUBB3, GRIA2, MMP9, MAP3K12, TNFSF13, PTGS1, IKBKE, STK17A, ABCA1, NRP1, IL13, HBA1, FDFT1, BIRC2, PTGFR, PSMA1, CA12, CD276, EGFL7, FDPS, BHMT2, HPD, PRKCH, CDK7, PRKCI, PTGER2, UMPS, CHRNG, CLK1, CYP17A1, PSCA, FKBP1B, CD14, CD80, PRP4K, FGFR4, MINK1, TAOK3, KIT, ITGA2B, PTK6, ITGAV, FAP, BCHE, ICOSLG, GAA, PRKG2, MYH7B, IL2RB, MAPK8, CAMK1D, LY96, SI, TTR, FGFR2, PRKD3, SCN1A, WEE2, AMY2A, TEC, CYP3A4, LTA, PSMB2, CD38, FNTA, HIPK4, ACVRL1, TUBB6, HRH3, HCK, BCL2L10, VEGFB, PSEN2, MAPKAPK5, DLK1, GLUL, NR1H4, DRD1, CACNA1C, GABRB2, DNMT1, TRPV4, RTN4, CACNA1B, WEE1, GABRP, MYLK2, HDAC4, NR4A2, PLK1, GSK3B, P2RY12, ALDH1A1, ACVR2B, HSD11B2, EPHA6, STK11, FZD8, HMGCR, RARA, F2, CALCA, SLC6A1, IL10RB, MAP2K1, CYP3A43, NCOR1, TUBB4A, CD200, TNFRSF18, MMP13, SCN4A, PSMD7, CD3D, NR1H2, PIK3R2, PDE11A, EDNRB, SLC6A9, PTGER1, CHRM2, ADA, S1PR3, CD2, MS4A1, ALOX5, ADH5, MAP3K9, GRIK5, ATP1B3, PTGS2, MAP2K5, NPC1, SLC22A12, IFNLR1, FFAR1, AAK1, NFKB1, SRMS, P2RY2, AVPR1B, ADRA2A, ADORA1, SRPK1, PDE6C, ALOX12, CCR2, SSTR2, CXCL8, DLL4, CCL11, ADRM1, ATIC, RARG, CYP3A7, NR1I3, OPRK1, GPR35, BLK, ATP4B, PIK3CA, MTTP, SLC9A3, ELN, STK33, PTHLH, CUL4A, IL4, FOLH1, LIPF, ADRB1, RECQL, CYP2A6, CD37, PAK2, CRBN, CNR1, FOLR1, DNMT3A, ABHD12, VIM, CASP9, BMPR1B, PDE5A, ITGB6, SIRT5, TNIK, SCN5A, PSMC5, TGFB2, PDE6A, PLAT, MTOR, IL18, LIMK2, FKBP5, CCR4, CISD1, BRD3, DPEP1, CHRNB2, TNNC2, CYP26A1, GRIK1, IFNGR2, NUAK2, CCN2, MCAM, TOP1, STK4, IL6, CXCL10, MAP3K10, CAMK2A, ITGB7, DDB1, TNFRSF10A, MYL7, PRKACA, EPHA3, RYR3, VDR, MMP12, SLAMF7, ABAT, GABRG2, CCR5, ITGB3, DHODH, KCNJ11, GABRA5, MUC1, GRIN2A, TXK, TRPV3, GSTP1, ADRB3, NPY5R, COL4A4, CSNK1E, VEGFC, MFGE8, GRIA4, BACE1, TUBA1A, LTK, CHKA, P2RX3, TNFSF12, HRH2, PDE6B, MPO, P2RX7, MAPT, ANGPT1, MAPK10, CSNK1D, ITGAM, TSHR, RPE65, NFE2L2, PLA2G5, PDE10A, ADRA2C, HSD11B1, MMP8, TSG101, ULK3, TOP1MT, RPS6KA1, GHR, EPCAM, SCN2A, THRA, IL1B, CD74, NPR1, SELE, ANGPTL3, HSD3B2, CD22, PNLIP, PDE6H, MAP4K3, IL1R1, SV2A, TTK, PDK2, PLK4, CYP2C9, PGR, SLC19A1, ADORA3, CHRNA10, TNFRSF9, ABHD16A, CYP1A2, HSP90AA1, COMT, NR3C1, RXRA, RIOK2, TLR3, PPIB, NOTCH2, MGAM, MARK2, TPO, TGFB3, KCNK3, ICOS, GPBAR1, BCL2L1, TRPA1, ADORA2B, HTR1D, ALDH5A1, HBEGF, ADRA1A, ATP1A1, UBA3, HDAC11, CA9, FSHR, GABRA4, TNF, ITGB5, TYMP, CCKAR, ESR1, CACNA1D, RORB, CD3G, CDK6, PNP, CHRM3, PIM1, DAGLB, DDC, CASR, TUBA3C, PRKCB, SMN2, PDE6G, BMPR2, PRKAA2, ALDH2, DAGLA, KIF11, PSMD1, CYP11B1, GRIN3B, HRH1, CSF3R, SIK1, TNFRSF1A, TNFRSF12A, CBR1, PDK1, PIK3CB, SCTR, CA4, GAK, IMPDH2, FKBP4, GBA1, HPSE, THRB, NTSR1, DRD2, CCR9, TDP1, MMP2, CYP2D6, MC4R, SRC, STK3, CHRNA3, MMP1, CD5, MAP3K7, DPP9, STK16, GNRHR, F12, CCNE1, MAP3K2, MAPK3, BCL2L2, GRIN1, RRM2B, PRKG1, HTR3C, BMP2K, CFD, PLG, MMP7, MUC16, FZD1, CHRNA7, MAPK13, RAMP1, NFKB2, FGF1, TUBB4B, TPBG, TMEM97, HTR6, NUAK1, PRKCQ, PSMA7, EGLN2, NECTIN4, PPARD, ADH1A, GRIN2C, CCND2, F2R, CACNA1S, CSF1R, RPS6KA2, PSMC3, GABRD, LTA4H, EIF4E, PARP3, SSTR1, MMP3, TBK1, CDK4, SCN11A, ADRB2, SLC6A2, ABL1, MSTN, NQO1, ITGB1, CD19, MYLK3, ITGB2, PTGDR2, JAK2, MAP4K5, IL4R, MAPKAPK2, PIK3R5, HSD17B1, EPHA2, PSMB9, MAP3K11, GRM3, RIOK1, GABBR2, PPAT, RCOR3, CPT2, CDK5, PSMB5, PSMD14, CRHR1, ITGA5, RRM1, RET, GPR39, CHRNA5, KCNK9, HTR3A, PTAFR, CD274, IL5RA, SQLE, FOLR2, DYRK1A, GRIK4, ULK1, KIR2DL3, MAPK15, CXCR4, THPO, TNNT2, CR1, AOX1, TUBA4A, CACNA1G, FZD2, SDC1, SLC12A1, DIO1, CCND1, TACR1, PRKCZ, PRKCA, IKBKB, MELK, AKT3, ADRA1D, MPL, RBX1, CACNA1H, KCNQ1, TBXAS1, P4HTM, CSNK1A1, MSLN, CYP2J2, MCL1, NOD2, AKT1, CHRNE, DAPK2, SERPINA6, DHCR7, CDK8, HTR4, NAMPT, KLK3, CXCR1, PHKG1, LMNA, PTGIR, EPAS1, TNKS2, DPP4, NPM1, CDK1, CD79B, CSK, STK10, IL23A, GABRG1, TSPO, NPC1L1, TNK1, GART, ESRRG, CCNT1, ADH7, TOP2B, KCNQ2, CHRNA2, HSP90AB1, KCNH2, EBPL, ABCC1, EPHB2, S1PR2, APP

Column: 41467_2025_60275_MOESM3_ESM.xlsx-Supplementary_Data_10-Ensembl_gene_ID; 41467_2025_60275_MOESM3_ESM.xlsx-Supplementary_Data_10-Gene
Genes (13): TMBIM1, CERS5, GPATCH1, LIMA1, COX14, PLEKHG6, DIP2B, ATP6V1G2, HLA-DQA2, CCHCR1, TCF19, LARP4, LAMC1

Column: 41467_2025_60275_MOESM3_ESM.xlsx-Supplementary_Data_11-Ensembl_gene_ID
Genes (10): CERS5, POU2AF1, COX15, GPATCH1, POU2AF3, LAMA5, LAMC1, HLA-DRB1, MICB, LRRFIP2

Column: 41467_2025_60275_MOESM3_ESM.xlsx-Supplementary_Data_11-Gene
Genes (9): LRRFIP2, COX15, LAMC1, GPATCH1, LAMA5, POU2AF3, CERS5, HLA-DRB1, MICB

Column: 41467_2025_60275_MOESM3_ESM.xlsx-Supplementary_Data_13-Gene
Genes (26): QTGAL, SLC11A2, COX14, LIMA1, RAB40B, SLC27A5, PIBF1, CUTC, CD7, FASTKD4, TMT1A, DIP2B, TFCP2, ZBTB45, FAM186A, TBCD, ATF1, UBE2M, CERS5, PLEKHG6, SLC16A3, TRIM28, ARPC2, CCM2, DIS3, TMPRSS12

Column: 41467_2025_60275_MOESM3_ESM.xlsx-Supplementary_Data_14-Gene
Genes (31): RBBP8NL, PTGER3, COX14, AAMP, PDCD1, KLF5, ATF1, CCM2, DACT1, MLH1, COX15, SEMA4D, GPATCH1, LRRFIP2, MZF1, POU2AF2, POU2AF3, LTBR, ABCC2, TMBIM1, POU5F1B, METRNL, PNKD, PLEKHG6, LAMC1, LIMA1, ARPC2, EPM2AIP1, GPBAR1, FADS1, FEN1

Column: 41467_2025_60275_MOESM3_ESM.xlsx-Supplementary_Data_15-Ensembl_gene_ID; 41467_2025_60275_MOESM3_ESM.xlsx-Supplementary_Data_15-Gene
Genes (20): LAMC1, COX14, AAMP, RBBP8NL, POU2AF3, DACT1, ABCC2, FADS1, PNKD, METRNL, EPM2AIP1, CCM2, TMBIM1, ATF1, MLH1, FEN1, POU2AF2, LIMA1, POU5F1B, ARPC2

Column: 41467_2025_60275_MOESM3_ESM.xlsx-Supplementary_Data_17-Ensembl_gene_ID
Genes (618): CSF1, RAMP1, CCR2, PRKD1, HPSE, PTGDR, SCN8A, NR1H3, PSMC5, MAP3K10, MGAM, ITGB1, SOAT1, PGR, TNFSF12, TIE1, DHFR, CD80, HPD, OPRD1, TNK2, ANGPT1, CAMK1D, CERS5, ITGA2, GABRA5, GPD2, AKR1C3, PMEL, MTOR, SLC9A3, MAPKAPK5, PRKCA, BIRC3, ACE, GRIK4, NCAM1, ADRA1D, MAPK12, MC1R, PTH1R, PNKD, TRPC6, FKBP1A, CCR5, CAMK2A, MAP4K5, MSLN, PDE8A, ADORA1, IFNGR2, ACHE, MAP3K3, AKT1, GRIK3, NQO2, JAK3, NOD2, MYL4, ALOX12, ALOX5, GABRA2, MYLK2, ITGAV, EPHA4, PTGER2, TMEM258, SCNN1B, SLC47A1, LOXL4, ABCC8, GABRB2, PSMA2, ICAM3, GUCY1A1, CYP2C9, PDCD1, PRKCE, MAP2K5, CA1, RXRG, CD40, ITGB5, DAPK1, NAE1, GPR39, ATIC, TXNRD1, PDGFRB, COX15, AKR1B1, IL17RA, PTGER3, NPR1, HTR2B, MAP3K5, CSNK1D, KCNK10, RRM1, TNFRSF10B, MET, NOTCH2, KIF5B, BLM, KCNN4, TSLP, CALM1, RET, CYP3A7, SIK1, EIF2AK4, GRIN2A, MAPK3, AXL, SLC6A3, ABL2, CDC7, PSMD4, TPBG, COL4A4, PSEN1, RPS6KB2, IFNAR1, MERTK, DDC, TACSTD2, PDE4C, PRKCB, MADCAM1, TGFBR1, HTR2A, CHRNA3, EML4, RAF1, CD3E, ATF1, CDK8, ITGB6, COMT, PSMD13, ESRRB, SLC5A2, MAPT, BSG, EPHX2, MICA, PGF, VEGFB, TEC, POU2AF2, ADH6, PSMA4, CXCR2, FASTKD4, CD44, ABAT, PDK4, OPRL1, STK24, TPO, CD274, HTR1F, BMPR1B, BMPR2, ADH1A, DGAT1, CCND2, ATP1B2, MAPK13, CYP2D6, RRM2, HDAC1, BHMT, POU2AF3, CACNA1H, MICB, EGLN2, EPHA1, AMY2A, CA13, GAA, CYP11A1, AGTR1, PDE5A, NTSR1, HTR6, SF3B3, STK25, RPS6KA4, MYH7B, ITGB2, PSCA, GRIN3B, PTGFR, MARK3, MAP2K2, GAK, PKN1, LOXL3, HIPK4, F2R, ITGB3, PRKCZ, EEF2, CXCR4, TOP2B, HLA-DRB1, IKZF1, FXYD2, TSPO, TLR4, TP53, KIR2DL3, STK33, PTK6, GSK3B, TCF19, DPYD, SRMS, PDK1, COX14, KLKB1, TDP1, GABBR1, ADH1C, GRIN2D, CYP1A1, RIOK2, PDE4A, JAK1, PTGER4, LRRK2, PDK2, CD38, LOXL2, ADA, SCN11A, TYMP, EPHB1, SLC22A12, BHMT2, CMA1, SCN5A, LTK, APP, FKBP1B, MALT1, CISD1, ATP1B3, CEP89, CHRNA5, PLEKHG6, SERPINC1, CASP8, DAPK3, SIK2, TMEM97, P2RY2, CD70, ANO1, LIMA1, HLA-DQA1, TNNT3, INSR, PSMB8, BCR, IL2RA, FGFR4, VIM, ALOX5AP, TUBB2B, ALDH5A1, SIRT5, FER, PPIA, PHKG1, GPER1, LYN, MCAM, PSMB4, TRPV3, TTC22, CA12, CRHR1, SMO, TYK2, HLA-DQA2, SRD5A3, MCL1, SLC5A4, GBA1, RHD, TBXAS1, HLA-C, ITGA4, DDR1, TUBB8, METRNL, IMPA1, CHRNB1, CRIPTO, FZD1, TNFRSF18, PTGDR2, PCSK9, PSMB5, ADH1B, S1PR4, MAP3K13, LARP4, PLA2G5, H1-0, SIGMAR1, P4HTM, CD4, EPOR, BACE1, PPID, CCR1, PIK3R5, IL6R, GABRB3, CD37, FAP, PAK2, TRPV4, GSTP1, PPAT, DRD1, PRKCI, NRP1, CLK4, CERS4, MAPK11, S1PR1, TUBA1C, SCN9A, TGFB1, HCAR2, IDO1, MAP3K7, APH1B, CETP, CCND1, VWF, FDFT1, CYP19A1, MAPK8, PSMB1, SUCLG2, CCNE1, PRPF4, MAP3K2, CDK2, PRKD3, CD22, AAMP, MYLK4, P2RX7, TNFRSF10A, FES, ALDH2, MAG, CABLES2, GPNMB, LTA4H, GRIK2, LAMA5, PDE8B, IL4R, RPS6KA2, TK1, TACR1, RARA, TRPV1, TUBB4A, CHEK1, EGFR, PSMB9, SLC19A1, TUBB6, IL6ST, IKZF3, MMP1, TNFSF13B, DPP9, ALDH1A1, FCGR3A, PAK4, CD52, ABHD12, FLT3, FOLH1, TXK, CD33, STK17A, CPT1B, PDE11A, SV2A, DMPK, MLH1, HDAC4, FFAR1, PSMC3, MUC1, VDR, SULT1A1, IL10, MAP3K12, LHCGR, TNFSF13, TSG101, ABCC1, S1PR5, FLT4, LY96, CCHCR1, DDX39B, TMBIM1, CACNA2D1, TLR3, LTBR, KCNMA1, IL10RB, ATR, HDAC10, SELL, RTN4, RIOK1, SQLE, EBPL, GABRP, AURKC, RCOR3, CD276, ATP1A4, FGFR1, CHEK2, NCOR1, TYMS, ESR2, TGFB3, PIK3CB, IMPDH1, PDE6H, ULK3, ADRB1, GCGR, PDCD1LG2, C5, RXFP2, FAAH, CCNT1, DAGLB, NPC1, CD14, MAPK10, IKBKE, FGF2, TBXA2R, AKR1C1, EPHB2, FCGR1A, EPHB4, CCM2, CACNA1A, CBR1, TUBB2A, CDK7, FZD7, CPS1, FNTA, HTR7, FSHR, LTB4R, IDH2, PSMC6, PDE6G, ARPC2, HLA-DRB5, CASP9, DAPK2, IL15, ADORA2B, CALCRL, TNNI3K, PRKG2, TOP1MT, FADS1, TNFRSF4, PLK1, RRM2B, EPHB6, ATP1A2, ADH4, ATP6V1G2, NUAK2, FCER2, ADH5, SLC29A1, LAMC1, VKORC1, PTAFR, NCOA4, SCTR, KCNQ4, GRIN2C, DHODH, PSMB7, C5AR1, ADRA1A, FGFR3, SLK, MAP3K9, DRD4, NQO1, GPR17, MAPK9, NCSTN, SLC6A1, ACVRL1, SSTR2, UGCG, CD79B, HTT, GGCX, PTGDS, SPP1, GRK4, PARP2, ADAM17, LEPR, CD5, EPCAM, CXCL10, DIP2B, CSK, RPS6KA5, NPC1L1, LMNA, HRH4, CYP3A5, TSHR, KIR2DL1, CELA1, PTK2B, CA6, MFGE8, HSD17B1, CNR1, CPT2, BCHE, RECQL, RYR3, ROCK2, ALOX15, FADS2, MGAM2, P2RX3, TEK, MST1R, CHRNA1, SMN2, AOC1, DCLK3, CHRNE, CTSK, SCN2A, BLK, PSMD2, PDGFB, GRK7, SLC12A1, STK11, CCDC6, IFNAR2, PDE3A, CFD, MDM2, PNP, ADORA2A, DRD2, PTHLH, UMPS, IL11RA, ICOSLG, LIMK2, DACT1, CNR2, FRK, TNKS2, SRPK2, SRD5A1, PLAT, CHRNA7, ATP1B1, PRCP, BRD3, GNRHR, PSMD8, GPATCH1, FGFR2, MAP3K11, PIM3, EPAS1, TPH1, GRM2, P2RY12, GPA33, CHRNB2, ULK2, GPR35, APOB, ABHD16A, CRBN, WEE2, ACVR2B, FNTB

Column: 41467_2025_60275_MOESM3_ESM.xlsx-Supplementary_Data_17-Gene
Genes (619): LRRK2, WEE2, CBR1, POU2AF3, CAMK2A, ADORA2A, PSMB4, SCN9A, ADORA2B, ACVRL1, CPT1B, JAK1, MAP3K11, NCAM1, PTH1R, MAPK11, INSR, CETP, TBXAS1, KLKB1, RAMP3, FASTKD4, IMPDH1, CA6, TSG101, DHODH, GRIN2A, CRIPTO, BHMT2, GABRA5, BLK, GPD2, DAPK3, DMPK, ANO1, PNP, GAK, DPP9, ALOX12, FCGR1A, P2RX3, ATP1A2, RTN4, CD79B, MAPK10, BSG, P4HTM, TGFB1, MARK3, S1PR1, PSMC3, MAPKAPK5, RRM2, ATP1B1, PTGER2, SELL, EPHB4, FLT3, DHFR, EPHB6, RYR3, DDR1, NR1H3, CD33, LAMC1, CD52, GRM2, PDE6H, TMEM258, CERS5, LEPR, FFAR1, CELA1, CHRNE, MMP1, PRKCI, BMPR2, CHRNB1, GABBR1, SLC6A1, UMPS, TNK2, BMPR1B, TYK2, PGF, CHEK1, TNFRSF10A, HTT, CCND1, GPA33, ALOX15, TRPV1, EIF2AK4, RECQL, GRIK4, GABRB2, IL17RA, CHRNA1, PSMB7, SF3B3, FGFR4, ITGA2, ROCK2, HDAC1, VKORC1, SIK1, TNKS2, OPRL1, MALT1, NUAK2, MAPK12, TRPV4, GRIK3, ITGA4, TRPC6, RIOK2, PHKG1, MAP3K7, SMO, TGFB3, SCN11A, NCOA4, GAA, FNTA, KCNK10, PRKG2, EML4, FOLH1, PPID, TUBB6, PDE3A, RPS6KB2, IFNAR1, EPHB1, CSNK1D, CYP3A5, ARPC2, TRPV3, LARP4, GBA1, TACSTD2, IL10, FXYD2, HIPK4, FGFR2, IL10RB, ABHD12, SIK2, SLC9A3, TPH1, FDFT1, PAK4, NCSTN, ICOSLG, ESRRB, MAP3K10, GSTP1, BRD3, AMY2A, GRIN3B, GPNMB, SULT1A1, DRD1, CASP8, ALOX5AP, LRRFIP2, OPRD1, PLK1, FLT4, CA13, IFNGR2, PRKCE, CSF1, SQLE, CACNA1A, MICB, DRD4, RET, SLC6A3, GRIK2, MC1R, COX14, MGAM, LOXL3, KIR2DL1, TSHR, LTB4R, MAG, MFGE8, KCNQ4, MAPK9, EPCAM, TACR1, SLC47A1, TUBB2B, PSEN1, PGR, CISD1, TNNT3, EGFR, LIMA1, MAP3K9, EPHA1, HSD17B1, CCR2, MLH1, ADH1A, PAK2, SIRT5, NPC1, TSLP, SLC19A1, CFD, LHCGR, ADRB1, IDH2, GRK4, EGLN2, SOAT1, PSMB8, BLM, TUBB8, PSMC5, ADRA1A, HPD, LTA4H, APH1B, EPOR, JAK3, RPS6KA4, MERTK, DIP2B, IL6R, DCLK3, TK1, FAAH, GPR39, CHEK2, ESR2, CCR1, CPS1, ADH1B, P2RY12, STK25, CD274, IL4R, ABCC1, F2R, ACHE, KCNN4, GSK3B, CD38, TOP1MT, ALDH5A1, PIK3CB, CLK4, FAP, MYLK4, MUC1, CTSK, ADAM17, MTOR, ATP1B2, APP, HLA-DQA1, S1PR4, SUCLG2, HDAC10, PTK6, SCN2A, TDP1, CASP9, HPSE, FCER2, AAMP, HTR2A, EPAS1, MST1R, EBPL, PDE5A, FZD1, PSMB9, LYN, SV2A, RAMP1, NTSR1, POU2AF2, FGFR1, SRD5A1, ATP1A4, TUBB4A, HTR1F, PDE8B, SRPK2, CALM1, POU2AF1, ABL2, CXCR2, IL6ST, TPBG, GCGR, BCR, FADS1, HLA-DQA2, CAMK1D, IKZF1, KIF5B, ADA, IMPA1, PRKCZ, SLC5A2, KLF5, CNR1, TIE1, ITGAV, CDK2, GABRP, FCGR3A, IL11RA, CNR2, ATP6V1G2, CEP89, PDE11A, MDM2, TMEM97, HLA-DRB5, SCNN1B, AURKC, DACT1, PSMD13, CD70, ITGB1, PDK2, SMN2, BCHE, KCNMA1, SCN8A, NOTCH2, VWF, CABLES2, PSMA2, CACNA2D1, KIR2DL3, DPYD, PDE4A, FGFR3, CXCR4, CA1, CD5, DDX39B, ULK2, CDK7, UGCG, CERS4, PRKD3, DAPK2, PARP2, MAP3K2, TPO, CCR5, PSMD2, AOC1, PDE6G, TEK, SSTR2, MAP2K5, PPIA, HTR7, CD3E, PSMD8, MYH7B, TEC, P2RX7, ALOX5, VEGFB, CCND2, LOXL4, MAP2K2, GPATCH1, C5, PIK3R5, STK17A, HCAR2, RAF1, DGAT1, BHMT, IL2RA, CXCL10, PKN1, CYP2D6, MICA, TLR4, NAE1, PSMA4, CCM2, CD80, MSLN, CCNE1, PRPF4, ACVR2B, COX15, PIM3, LOXL2, PSMB1, FZD7, DRD2, ADORA1, ANGPT1, CD44, CA12, CALCRL, TXK, SERPINC1, PTGER4, MAPK3, GGCX, LIMK2, BACE1, TSPO, ICAM3, RHD, MZF1, ADH1C, RIOK1, COL4A4, TNFSF13B, EPHA4, P2RY2, RPS6KA5, TBXA2R, TUBA1C, CD22, PSMD4, CDC7, PDK4, NOD2, ITGB6, LY96, LAMA5, DAGLB, CYP2C9, GRIN2D, SLC5A4, GNRHR, ATIC, ALDH1A1, LMNA, PLAT, STK11, RPS6KA2, FADS2, ABCC8, AKR1C1, AKR1C3, CD4, S1PR5, CYP3A7, IDO1, PRKCB, CYP1A1, TYMP, FSHR, APOB, SPP1, CYP19A1, NPC1L1, TMBIM1, NPR1, RXRG, MCAM, MAPT, PTGFR, GRIN2C, MAP3K12, CRBN, EEF2, FER, ITGB3, FKBP1A, PDE8A, GPER1, PPAT, C5AR1, CHRNA5, CHRNA3, CD37, AKT1, MAPK8, ITGB2, ADH5, NQO2, TNNI3K, FES, NQO1, DAPK1, PDK1, RRM1, IL15, PLEKHG6, GABRB3, ATP1B3, ITGB5, MAP3K3, PSMC6, MYLK2, TOP2B, CCHCR1, MYL4, SLC22A12, PRCP, TNFRSF18, ADH6, EPHB2, MYRF, MCL1, PTHLH, MAP4K5, PTGDR, ATR, IKZF3, TYMS, CD14, BIRC3, TGFBR1, VIM, PDE4C, CHRNA7, HLA-C, TNFSF12, ABAT, PSMB5, MAPK13, ADH4, TNFSF13, VDR, H1-0, MGAM2, SLK, TUBB2A, PTK2B, ULK3, TLR3, FRK, AKR1B1, RXFP2, RRM2B, IFNAR2, ALDH2, EPHX2, CDK8, SCN5A, HTR6, TCF19, FGF2, MAP3K5, IKBKE, TTC22, CCNT1, HTR2B, AXL, PNKD, SRD5A3, PRKD1, CACNA1H, MAP3K13, CD40, PLA2G5, TP53, ATF1, CYP11A1, CRHR1, FNTB, MADCAM1, MET, SLC12A1, HLA-DRB1, CD276, STK33, PTAFR, PDCD1LG2, SCTR, PSCA, PRKCA, LTK, ACE, SRMS, NCOR1, ABHD16A, CMA1, CCDC6, ADRA1D, SLC29A1, GABRA2, CHRNB2, HDAC4, GPR35, PTGDR2, CSK, GUCY1A1, PCSK9, TNFRSF10B, GRK7, TNFRSF4, GPR17, COMT, TXNRD1, RARA, PTGDS, AGTR1, NRP1, METRNL, FKBP1B, DDC, RCOR3, PDGFB, PDGFRB, SIGMAR1, HRH4, CPT2
